Paper: PMC11282156
Source: Rummagene, which extracts columns of genes from supplementary tables. Genes are given as human symbols even where the study used another organism, and not in the table's order.

Column: 10875_2024_Article_1772.nxml-Table_3-Gene
Genes (5): KRAS, ADA2, MAGT1, NRAS, CTLA4
